Paper: PMC10942465
Source: Rummagene, which extracts columns of genes from supplementary tables. Genes are given as human symbols even where the study used another organism, and not in the table's order.

Column: media-1.pdf-4-IBA1
Genes (6): CD274, CD4, CD47, FOXP3, PAX5, PCNA
